Paper: PMC13632524
Gene lists read by software from the paper's tables and supplementary files (Rummagene). Names were converted to human gene symbols, whatever the organism studied; row order is not kept.

Column: mmc1.docx-0-Supplemental_Table_1_Serum_proteins_induced_by_CIA_LPS_co-exposure_but_not_significantly_modulated_by_anti-IL-33_treatment
Genes (12): CCL2, CCL4, CCL5, CSF3, CXCL1, CXCL11, CXCL9, FGF21, IL10, IL27, IL6, TNF
